Gene lists read by software from the paper's tables and supplementary files (Rummagene). Names were converted to human gene symbols, whatever the organism studied; row order is not kept.

Genes (257): KHDRBS2 LRRN3 ARPP21 CHSY3 COL25A1 MEF2C CSRNP3 CCDC102B GPC6 CARTPT DOK5 PTPRE CRYM PRICKLE2 PRSS23 IQCJ-SCHIP1 SLIT2 CALN1 GRM3 CDH11 GRIK3 NIN KLHL32 SORCS3 CNTNAP3B ADAMTS19 KCNIP1 FAM78B ULK4 NELL1 GABRA2 CCDC85A SLC24A2 HS3ST4 NTS KIT KIRREL3 SATB2 WNT7B PTPRK ANK3 FLRT2 DLG2 GHR NKAIN2 DSCAML1 CACNG3 CA10 FGF14 GNAL TMTC1 IGFBP5 LDB2 GRIK2 NALF1 RAB3C LDLRAD4 RNF182 CCDC171 ELMOD1 ENTREP2 TRPM3 SCD5 GUCY1A1 HTR7 EXOC4 UNC5C SLCO3A1 ARHGAP44 PACRG RORB LMO3 PRR16 APBA1 NECTIN3 ZFPM2 KCTD12 CDH18 PLPPR5 NAV2 KCNH5 PCSK2 INSYN2B SHISA9 ATP2B1 PSD3 CNTNAP4 ABLIM1 DOK6 SLC8A3 RYR2 THSD7A CDH7 LRP1B SPOCK1 SLIT3 NTN1 LPL CHST11 ST3GAL1 CSMD2 PCDH11X OCA2 HTR1E KCNAB1 RCAN1 OSBPL10 PTPRO NEBL DYNC1I1 PRKCE GRM7 SYN3 LRFN2 PEX5L VWC2 CACNB4 SIAH3 SYN2 STARD13 NWD2 MGLL PAPPA2 TENM3 PLXDC2 ADGRL3 EPB41L4A SLC35F3 CHRM3 TNR MYO5B ARHGAP15 RPRM SH3GL3 TSHZ3 MAP7 CDH13 VSNL1 CDKL5 CNTN1 FRMPD4 DPP6 TAFA2 FRAS1 PCSK5 PDZD2 EFNA5 EPHA6 MAL2 MARCHF3 PRICKLE1 MPPED1 GPR22 MB21D2 CNTN4 COL12A1 CAV1 CSMD1 CCBE1 TAFA1 FOXP2 HS3ST2 RASGEF1C BACE2 SYNDIG1 TRPC5 MGST1 KLHL1 RNF150 MDGA2 NGFR CLSTN2 SLC15A5 CDH10 KAZN KCNJ3 PLCL1 DLGAP2 GALNT18 RGS6 OSTN ADAMTS3 NPR3 TCERG1L INHBA MTUS2 GRIN2B GARNL3 NCALD FRMD3 C8orf34 NPAS2 LSAMP FGF12 OSBPL1A NRCAM NEFL MALRD1 TENM2 NEFM PPM1L TMEM108 LINGO2 CHRM2 CNTNAP5 ASTN2 GABRA4 DIAPH2 MLIP PID1 RGS7 MCTP1 SORCS1 DPP10 KCNQ5 NDST3 CSGALNACT1 HYDIN SLC26A4 GRM5 GABRB1 KCNN2 TLE4 GALNT13 NR4A2 PCED1B GRIA4 GRK3 KCNC2 PCDH17 KLHL29 CACNA2D3 MKX SLIT1 FEZF2 ST6GALNAC3 DOCK9 ADAMTSL1 TOX ZDHHC14 LMO7 RYR3 VRK2 NEGR1 CTTNBP2 MARCHF4 OLFM3 ZNF365 ZNF385D ADAMTS6 TIMP3 ZNF385B ANKRD33B ARHGAP20 RAPGEF5 SPHKAP RALYL
Column: EMBJ-41-e111118-s003.xlsx-Sheet_1-id
Caption: Response to hypoxia (blue, GO:0001666, 0.0334); DGEA and all enrichment terms are in (Dataset **EV5**)  Dataset EV5  Click here for additional data file

Genes (712): ATCAY JPH4 SRPK2 CADM2 PALMD NDFIP1 PEX5L TSPAN14 TTC28 ANKS1B TCF4 DYNC1I2 PCSK1N SOX5 TMEM108 KIF3C CAMK1D ROBO2 PHACTR1 PDE4D MT-ND2 CADM3 OLFM1 NAP1L3 DPYSL3 CHGB LMBR1L STXBP1 TSPAN13 VPS28 RALGDS PRDM8 NECAB1 SEMA3A TRIM2 IGSF3 SRRM4 B3GALT2 GDAP1L1 CELF2 NR4A2 STRBP RTN1 MAPT ABHD14A SLC8A1 ZNF428 ATP1A3 NRXN2 MTURN SMAP1 ATAT1 GPR161 APC CACNG8 TTLL7 DACT1 TBC1D14 PTPRO NAV1 CNTN1 CRMP1 RPL4 KIF5A PPP1R1B TSHZ3 TMSB10 HIVEP2 ELAVL4 ASAH1 KIAA1549 SYT1 SCD5 SOX4 SPTBN1 GABRB3 NHSL1 SEZ6 IGBP1 LRRC7 SERP2 MEX3A SHOC2 GAREM1 DLGAP4 OCIAD2 UBXN1 DAB1 BLCAP ARFGEF3 CALM1 DPF1 TRAPPC4 B3GAT1 DAAM1 SSBP2 CCDC28B G3BP2 TP53I11 GPR85 MYL12B PRRC2B NTRK3 SAT2 COX7A2 RORB FTH1 PPM1L SSBP3 THRA CLIP1 MT-ND1 SEC11C PAFAH1B3 DYNC1H1 RUSC1 NDUFB11 TNIK MAP6 CCDC112 ZNRF1 ATP6V1D CFL1 GNB1 RAC3 SEPTIN3 MN1 LIMCH1 STMN3 RUFY3 ACTR1A ZNF583 GNAO1 WASF1 MARCHF4 KMT2E ZBTB18 NELL2 STX7 ASH1L WFDC2 GNAL CCSER1 KIF3B PPP2R2B SVBP STMN4 FEZ1 SORBS2 POLR1D CHD5 XPR1 CSRP2 ANKRD12 SEMA3E GLRA2 RAB33A GRIN2B SPIN1 ARL8A NFIX GRM5 LRRC4C DSTN POU2F2 NFASC RPL9 CALM3 EIF4B CSNK1A1 LY6H GNAI1 EPHA5 MAP4K4 CCDC184 RNF5 BLOC1S2 BEX4 CCDC186 IDH3G DNM3 CDKL2 RAB2A PTPRD QTMAN VSTM2L INA PBX1 ADGRL1 ZNF33A DYNLL1 CELF3 CDH11 PRKAR2B SBNO1 RPL24 ARF3 POU3F2 ODF2L SATB2 YWHAG HYCC1 FKBP1B GAP43 CLCN4 GDI1 RPRM SHISA9 DOCK9 MYT1L UQCRC2 FNBP1L SPOCK1 NUAK1 REEP1 ATP9A UCHL1 DYNLRB1 NEFM TANC2 MTPN SNAP25 BHLHE22 SBK1 TUBA1A RALYL GAS7 ZC3H13 CHL1 EIF1B CAMSAP2 VMA22 ARPC3 SCN3B PAK3 CCDC88A SPINT2 TOP2B IDS LONRF2 CD24 HECTD4 XKR4 MED13L MACROD2 ICA1L ACTL6B MTCL2 VAMP2 CCDC82 SLIT1 SLC44A5 GRIA2 SLCO3A1 FABP3 EML1 SLA MAPRE2 PRDM2 SESTD1 CXADR EPHA3 FAU BRK1 ENO2 C9orf78 RPSA DPYSL5 SYT6 PCDH11X CELF4 SLC25A4 GLRX ZNF793 RUNDC3A AKAP11 ST8SIA2 POP7 SYBU MAP1B ACOT7 ELAVL3 CACNB3 UBE2QL1 ATP6V1F LGALS8 PRKCZ PGM2L1 LRRN3 MEF2C PDE4DIP MARK1 TBCB DDX24 ARPP21 FLRT2 THY1 GABBR2 AP3S1 SHTN1 FGF9 GPM6A RPS4Y1 SLC35E2B LRRTM2 APP ITSN1 CEP126 ZNF385D C12orf76 KIF3A ARK2C SCN2A ATP8A2 NEUROD2 GABRB2 NEO1 NBEA MPPED1 ATOX1 TULP4 VASH2 FGF13 EDF1 SYT4 TRIM36 ATL1 TBC1D30 KIFAP3 ZNF148 ATP2B1 TIAM2 CAMK4 SOX11 PFDN5 C1orf216 WNK3 KHDRBS3 SMARCA2 ABI2 KLHL8 SNX7 SCAMP1 MAPK8IP2 CDC42BPA CYRIA SRGAP1 MAGEH1 ZNF883 PPFIA2 DISP2 WDR47 GNAZ RUNDC3B NEUROD6 SH3GL2 NDRG1 NEFL SCAPER NCOA1 APLP1 BDP1 ASXL3 PLXNA2 SV2A SCN3A TUBB4A NLN RUNX1T1 FXYD6 ABLIM1 TUBB PODXL2 NSMF PIK3R1 CEP15 AKAP13 CELF5 FSD1L FGF12 TPM3 RAP1GDS1 CHD3 FAM217B GPR12 RIC3 BASP1 CDK5 CAP2 CUX2 SLN BMERB1 VSNL1 SPTAN1 ELAVL2 VDAC3 CLASP1 ARHGAP20 BEX5 DNAJB6 LDB2 SCN9A ZNF91 ATP6V0D1 SPSB3 PFDN2 RNF150 EEF1B2 CDKL5 GFOD2 BTBD10 PPP3CB ERC1 POLE4 TAGLN3 EXOC4 GNG3 AMER2 BEX2 SLC38A1 BPTF NUDT3 ADRA2A RALGPS1 LINGO1 GUK1 ATP6V1G2 DDAH2 JAKMIP2 ZC2HC1A CALM2 GSTA4 KIDINS220 TUBB2B RYR2 MAGI2 FRMD4B ATP1B1 B4GALNT1 PCDH11Y KMT5B SCG3 RPL10 ATXN7L3B ARHGEF9 FAT3 CORO1A BACH2 CSRNP3 STX1A NDUFA5 NDUFAF2 PDE1A SULT4A1 ATP2B2 KALRN KIF5C GNAQ TM2D3 CALN1 PPFIBP1 FXYD7 TMEM14A ATP6V0B ANK3 GPR22 ROGDI EIF4A2 CHMP5 CHCHD6 DOK5 ARID4A RPAP2 KIF21B SNCA MGLL AGAP1 SNRPN CRYM KCTD12 CACNA2D1 PAFAH1B1 DLL3 KCNJ6 MAP1LC3A PLXNA4 NRXN1 NICOL1 AKR1C1 NYAP2 TTC9B STMN1 GABARAPL2 RUFY2 CCBE1 TCAF1 ARL10 DUSP26 AFF3 SLITRK5 RASSF2 HPCA C12orf57 MACF1 RAB3A BZW2 NACA AUTS2 AGTPBP1 CELF1 KLF7 SARAF R3HDM1 CTTNBP2 CDC42 CCDC90B RGS17 SYP SSTR2 GRIA1 PKIA GRIA3 CAMLG FOXP1 TCEAL5 KDM5B BLTP1 AKT3 LMO4 PPP3CA PIP4K2B BEX1 CCNI ATRX FRRS1L SEMA3C ANK2 GRP RPL6 NMNAT2 CAMKV EPHB6 NOVA2 PLK2 MYO9A MSRA NTM ABRACL CES4A KIF2A STMN2 SYT13 LPL BCL7A SERINC1 SYT5 BCL11A ARHGEF12 FRMD3 ERC2 TENM2 GUCY1A2 SNAP91 PHACTR3 PTPN2 SLC25A6 ELMOD1 EPS8 RBFOX1 ADD2 AP1S1 ALKBH7 RBFOX2 AP2M1 FKBP1A CAMK2B NAV2 HCFC1R1 NSG1 C2orf80 ADGRL3 LIN7B CRIP2 DHX29 PHF14 TBR1 DCX TMEM150C SH3BP5 MLLT11 PLPPR2 SERPINI1 COMMD3 DRAXIN AFAP1 SCUBE1 LZTS1 CBLN2 NREP SMIM18 SOBP LMO7 CEP170 SMIM14 AKAP7 APC2 CXXC4 BBLN NOL4 KMT2A PCMT1 NCAM1 RTN4 OCIAD1 TMOD2 DLG2 ZMAT2 HIP1R GPRIN1 CLMP TTC3 ARPC2 ZEB2 LUC7L3 BCL11B TERF2IP TLCD3B PEBP1 PCLO DHPS MYCBP2 CACNA1E NKAIN2 ANKRD36 MAPK8 OPTN NALF1 AP2B1 INHBA TSC22D1 RB1CC1 PRKCB AK1 CTTNBP2NL ZBTB38 MTSS1 MIEN1 CLASP2 MAP2 ST3GAL1 AKAP9 PJA2 ARHGEF7 EVL DYNC1I1 MYO5A COX7A2L RPL5 PSD3 HERC1 FBXW7 ANKRD36C TCEAL4 NAGK SEZ6L2 DCTN3 GRB2 CILK1 DCTN2 B4GALT5 PCDH10 CLTA PRKACB KLC1 DLGAP1 CDK5R1 HIVEP3 CDKN2D MLLT3 CAMK2N1 SCG5 MAPRE3 CYTH2 ENC1 ATP6V0E2 ADCY1 APBB1 GNG2 KIF1A LMO3 TUBB2A SORL1 ARPC5 CEP290 RPS6KL1 KAT6B SRGAP2 GPR162 TCEAL2 DPYSL2 DCLK1 JMJD1C TNRC6C SH3GL3 RPS26 CNRIP1 RABEP1 RPAIN YWHAZ L1CAM NAV3 YWHAB
Column: EMBJ-41-e111118-s001.xlsx-EN_Enriched-Gene
Caption: vs. Str. Neurons; P.adj < 5e7. Group averages and relative changes quantified in Dataset **EV4**  Dataset EV4  Click here for additional data file

Genes (913): NSMCE1 MT-ND3 ATP1B2 ALDH6A1 ALDH7A1 CLK1 CDCA7L MAT2B PABPC4 COMT KHDRBS1 NOP56 UROD CDCA8 PLPP3 PPM1K MAGI1 RGMA NUP37 SNRPD2 RPL36 SCRG1 DKC1 LTA4H HMG20B TSEN34 HNRNPM RBM23 BTG3 SLC16A1 MYO6 CLU SAT1 CNIH4 ATRAID RCN1 SPCS2 CTNNB1 SKA2 NSMCE4A CEP152 SEPTIN11 PSMA4 SPRY1 SNRNP40 RAB34 LRRC3B SNRNP25 TMA16 PNKD HELLS KPNB1 FDPS UBA2 CENPU FRZB ZBTB20 SDC2 FAM111A ASF1B PPP4C HMGN2 ECI2 SFRP2 RFC2 ODC1 BCAN PALLD KPNA2 TP53I3 ITM2B SF3A3 HAT1 POLD3 H4C3 BAZ1B FILIP1 HNRNPU SMARCC1 SRP14 NPC2 PBXIP1 TRA2B MID1 METAP2 SLIRP IER2 CKS1B DTYMK PTBP1 CDCA7 LGALS3 CALU MRPL13 CCL2 ATAD5 NME4 MIF SMIM7 PMP22 FEN1 ITGB1 CAPZA1 MND1 CNTLN PRDX4 VRK1 FGFBP3 XRCC6 SRSF6 CRABP2 CSTB PTGR1 MRPL52 BET1 NT5C CDO1 GABARAP CDC20 ACAA2 SNRNP70 MT3 NR2F1 PNRC1 HSPE1 DDIT4 CRB2 DLK1 APEX1 CHMP4B TTYH1 UBE2L3 SOD1 DMRTA2 ADD3 EWSR1 TSPAN3 IDH2 PPP1R15A TGIF1 MOB1A PRPF31 HNRNPD ANP32A HMGB1 PRIM1 PHIP DDIT3 LRRC17 C19orf53 MZT2B ASPM DBI PHGDH PUF60 HSP90B1 RAD21 LRIG1 DACH1 ARHGAP5 RRM1 CHAF1A LUM SEC11A PRDX6 NDUFA6 BRCA1 RCN2 CDK4 ECHDC2 MPDZ SRSF1 H3-3B ADH5 GNG12 CXCR4 PRDX3 PPT1 GADD45B CENPF MIS18A RDX RPS27 CDON IMPDH2 MYL6 SERTAD1 LARP7 LIX1 CDC6 DNAJC1 TMEM14C IQGAP2 SNX5 PAX6 PPDPF NAP1L1 HMGB2 SMARCB1 CDC45 FBXO5 PEX2 ID1 RAB8A HSPH1 SSBP1 FGFR3 PDLIM7 ARC DHFR SNRPA PDGFRB KRTCAP2 SLCO1C1 PARP1 HEPN1 MRPL33 RPL3 TEAD2 AURKB BARD1 NASP CCDC47 MT-ND4L SALL1 RGS3 PRC1 DLGAP5 SEPTIN9 MT2A HSPA1A S100A11 MT-CO2 HADHB MAFF CPNE3 LGALS1 PIM1 PTTG1IP AKIRIN1 CCND2 HMGA2 CANX TMBIM6 AURKA CENPM RBM39 CCNL1 MAPK1IP1L H1-0 F3 CIB1 TSPAN6 MSH6 IFITM3 PFN1 NEDD1 CRYAB SSRP1 SAE1 FKBP10 RRP7A SIVA1 BOC EEF1D SLC25A5 ORC6 MRPL11 GSTP1 IFT25 COL9A1 PA2G4 TCF7L2 SOX2 TMEM47 FGFR1 PRDM16 NR2E1 UBE2C MCM6 SYPL1 JUN FAM107A ANXA2 CBX5 RGS5 KIF15 RTKN2 ST13 AQP4 PBK TNC MCM3 CENPH RIT1 GLI3 GNG5 SDCBP TECR RNF114 ADK PON2 PSMA3 SLC2A1 ALDH9A1 PTPRZ1 CNN3 ESCO2 PDPN RTCB PFN2 VEPH1 SLC25A3 SNRPD3 ZFHX4 KIF20B PTOV1 SERPINH1 UQCRC1 SMC2 NFE2L2 FSTL1 NES BRIX1 LDLR FOSB CDK1 H1-5 KIF22 UNG PTMS SLC3A2 BDH2 CCN1 TMEM230 AHCY CAPG RPN2 GPM6B TAGLN2 HNRNPUL1 CBR1 B3GAT2 FGGY EEF1G KTN1 ROMO1 ADGRV1 AK2 ACTB ACP1 ESF1 PDIA3 CD63 UBL5 NSRP1 PRDX1 TMEM258 PHB1 SERPINB6 SNX2 RFC3 SLC39A1 ACADM RPA1 CNP MDFI HOPX TMPO CCN2 CKAP2 MYO10 PABPC1 DSN1 IFI27L2 PDHB HNRNPA3 MLEC GGH STXBP3 TUBB6 NDC80 LAPTM4A EXOSC8 PSRC1 CDCA5 FABP5 MPPED2 S100A13 RBBP7 ILF2 JUNB AKR7A2 PRELID1 RFXANK GYPC TMEM123 NUTF2 CHD7 CNBP METRN MAGOH PPP1CA CHEK1 HMGN3 SLC2A3 RANBP1 HACD3 PMP2 CMTM3 LGALS3BP SRSF9 TMEM98 MED28 KIF11 MKI67 JAM2 RAN TIMP3 ELAVL1 UQCR10 TPM4 RHOC SNRPE STAG2 RMI2 LSM6 VCAM1 EIF4A3 MCM2 MCM10 H1-10 C1QBP H1-4 EZH2 SPC25 TMEM97 RAB13 HJURP CENPW PLCE1 TMEM237 PYCR1 CALR GCA CCNB1 H2AZ1 ATAD2 HNRNPC MMS22L EMX2 PGAM1 LTBP1 CENPK HMGN5 GLUL CYYR1 CALD1 PDLIM3 CLIC1 OST4 CPSF3 NDUFB1 RARRES2 FANCI FBLN1 PCBP2 MIS18BP1 RBM8A POLE3 RAC1 BIRC5 TOP2A SMARCA5 SYNE2 RAD51AP1 QPRT H2AX DDAH1 LDHB H1-2 DPM1 SRSF7 BCL2L12 GMNN NKAIN4 LDHA PHF5A PALS1 RBMX B2M MFGE8 MARCKS CRABP1 TRAPPC6A CENPQ DARS1 GAS1 SREK1 PPP1CC LSM5 TMEM132B MGME1 ATP1A2 COMMD4 SRRM1 MCM4 NDUFA13 CITED2 UBB HAUS1 EMP2 EOMES RSRC2 SHMT2 CLNS1A LSM14A WASF2 MCM7 CCDC152 DUT SALL3 SNX3 ZWINT RAD23B PSAP CKLF RPS21 TFDP2 SLC1A3 USP1 ANP32E GPC4 MT1E PET100 BTG2 TPM2 GATM PDIA4 BUB3 CCT4 HEY1 MCM5 MID1IP1 RNASEH2A ITGB8 RRM2 IL33 SFXN5 MT1X PSIP1 MEST MAD2L1 TMEM256 RPL17 UQCC2 DUSP1 HSP90AA1 DPM3 MSI1 YIF1A CTNNAL1 PSMG1 RPS29 RAB31 NFYB NONO SOX3 TFPI DTL STAT3 REST CCDC80 NPM1 MYL12A H1-1 NOP10 RPA3 PDLIM5 GPC3 NMT1 BMP7 CDCA3 HMGN1 RHOB NAE1 RPS6 ZEB1 MAPRE1 ETFA GJA1 ANAPC16 FLRT3 GOLIM4 LMNB1 RPS28 PSMB2 MACROH2A1 DDX39A ISYNA1 CKS2 ARL6IP6 CA12 POLR2E NOTCH2 CST3 CMTM6 TRIP6 CDCA4 UHRF1 ENO1 NUDT5 SSB RPS19 DECR1 CCNA2 CXXC5 TMED1 CD164 MRPL51 PSME2 AIF1L ITGA2 LBR FAM111B NDUFB5 NOTCH1 VIM PAIP2 TEX30 RGS2 CAMTA1 C21orf58 ATP6V0E1 CACYBP TMA7 TFAP2C ZNF738 IMMP1L NUDCD2 STOML2 HSDL2 DHX40 MACROH2A2 NCAPG TRMT112 PAICS NOTCH3 HSPA1B CD9 SCAF11 TMCO1 BAZ1A DCXR OSTC RPL39 GTSE1 PTAR1 HES1 POLR2C TLE4 LIMA1 MPST SOX9 IGF2BP1 CCND1 ANP32B GNPDA1 MCAM MOXD1 HES4 LSM4 ADGRG1 TCF3 SOX6 GNAI3 LRR1 TPM1 INTU PRKDC TPX2 SDF2L1 PLIN2 S100A6 CLDND1 NBEAL1 H2AZ2 P4HA1 REXO2 RFC5 RFC1 EFNB1 DNMT1 HNRNPA2B1 GCSH JKAMP TRIM9 TXN2 WEE1 RGS16 PAPOLA CDK2 MSN MDK TCF12 PSMC3IP PTN SPARC S100A16 CCDC59 PMAIP1 ECH1 TPI1 CCDC25 MCL1 SDHD TYMS GGCT CCNB2 ING3 ATF3 PPP1CB DNAJC9 CREB5 HIBCH EIF2S2 WDR18 VKORC1 POLR2L NR4A1 SH3BGRL TMEM170A CDT1 SAXO6 PLIN3 BRCA2 ACTL6A CNN2 MNS1 GPX3 MSI2 ZFP36L2 SERF2 JUND SRI EMP3 GULP1 P4HB SRSF10 PDIA6 SERP1 COL11A1 NDUFB3 RFC4 FOS PTTG1 RPL22L1 CD99 QKI XRCC2 GADD45A SFRP1 CDK6 PRPF38A TIMELESS GINS2 TMX1 S100B TIMM44 GLO1 CCNG1 RBM42 SRSF3 MELK EZR ACTN4 DYNC2I2 FIGN ANXA6 ID3 ANXA5 MFAP2 G3BP1 PAG1 ENY2 PKM DNPH1 DAD1 IGFBP2 MPHOSPH6 TUBA1B PNRC2 H1-3 RAD23A NKAIN3 LITAF SNRPG KDELR1 THYN1 DEK SPAG16 SUCLG2 SON APOE CENPV ADSL CIAO2A FUS ITM2C TOMM40 MOB3B HSPA5 ERH HADH NUSAP1 RPL36A PDCD4 KRT10 EMX1 MRPL42 SRSF2 HMGB3 OAT RPLP1 TXNDC12 MGST1 SNRPF TK1 SNRPD1 UBXN4 NPAS3 DNAJB1 PSME1 KIFC1 ITGB3BP HSPA6 PHLDA1 HNRNPK SMAD5 CDKN3 RPA2 LSM7 BBX EGR1 HDAC1 SCP2 DUSP6 KNOP1 DCAF13 CASP3 ILK PSAT1 HSPB1 GFAP TPBG TACC3 HMGA1 RPS2 HLA-C HSPD1 CBX3 MRPL50 CYBA LIG1 COMMD10 SYT11 RPS15 RHOA HNRNPF MANF SRP9 SNRPB RPL41 NUF2 SEC61G NDUFA3 SMC4 UGDH EEF1E1 PRPF38B TSC22D4 NDRG2 BSG ID4 CKB BTG1 MRPS14 HLA-A TMEM107 MTHFD1 RPL35 CENPE DNAJB4 AAMDC DERA ZFP36L1 CLSPN DENND2B DBF4 PCNA HERPUD1 GAPDH SVIP TIMP1 RNASEH2C UBE2T RPS27L CENPN BCCIP LAPTM4B ARRDC3 XBP1 PEA15
Column: EMBJ-41-e111118-s001.xlsx-Prog_Enriched-Gene
Caption: vs. Str. Neurons; P.adj < 5e7. Group averages and relative changes quantified in Dataset **EV4**  Dataset EV4  Click here for additional data file

Genes (30): HSPA1A SOX2 TMEM98 CLIC1 VIM SFRP1 ZFP36L1 TTYH1 HMGB2 HSPB1 PSAT1 JUN GNG5 PHGDH CNN3 CLU MDK B2M CKS1B PAX6 MT2A IER2 FOS CALD1 PCNA CCN1 PTTG1 HMGN2 CKS2 HES1
Column: EMBJ-41-e111118-s001.xlsx-Selected-ProgvsEN
Caption: vs. Str. Neurons; P.adj < 5e7. Group averages and relative changes quantified in Dataset **EV4**  Dataset EV4  Click here for additional data file

Genes (30): NEUROD2 STMN1 NCAM1 DCX TUBA1A RTN1 TUBB2A SYT1 STMN2 UCHL1 STMN4 MEF2C MYT1L PCLO CRMP1 ZBTB18 MAPT CD24 NEUROD6 SHTN1 ARPP21 SRGAP1 MLLT11 NSG1 GPM6A KIDINS220 RUNX1T1 SLA SATB2 GAP43
Column: EMBJ-41-e111118-s001.xlsx-Selected-EN
Caption: vs. Str. Neurons; P.adj < 5e7. Group averages and relative changes quantified in Dataset **EV4**  Dataset EV4  Click here for additional data file

Genes (149): CCNG1 MECOM RPL27A LDHA CHPF ARF4 RPS15A RPS3 RPS6 TMEM258 TXNRD1 CEBPB ARL4A CRYAB DDIT3 VIM PHGDH CRABP1 DNAJB9 FAM162A PLCG2 SFRP2 RPS25 PGK1 POLR2A BAIAP2L1 CNN3 GAPDH EEF1D ANXA2 C12orf75 FGFBP3 CRB2 PSAP OOEP RPL21 GSTP1 RPS19 HILPDA SLC47A1 GADD45G HSPA5 RPS17 SERF2 TEX14 RPS7 STC2 PDK1 HES1 SQSTM1 RPS15 SDC2 SEC31A CROCC TRIB3 SLC2A1 SERP1 KRT10 SCD VGLL3 ENO1 SEC61G GBE1 PDLIM7 MT1X ERO1A RPL7 H2BC5 TRMT112 MDK PPDPF PHPT1 ARLN ZCCHC7 ADM FTL RPLP2 RPS2 OSTC HSPB1 CD63 ATP5ME S100A13 RPL36 EIF2S2 CD99 MYL12A COX6A1 GYPC RPL8 FTH1 DDIT4 CHCHD2 NUPR1 RCN1 PGAM1 MT2A SLC3A2 CDKN1A ALKBH5 CRABP2 CCN2 NPC2 TPI1 RPL3 LRRC4C RPS14 SLC16A3 PTN RPLP1 ANXA5 SRP54 RNF111 HSPD1 EIF3E ANGPTL4 P4HB ZFP36L1 LGALS3 SDCBP TTYH1 EIF1 ARF1 HERPUD1 NBEAL1 PSAT1 IGFBP2 CD9 EMP3 P4HA1 RACK1 GNG5 UQCR11 CLU SHMT2 VEGFA RPS27L HSPA9 GOLT1B INSIG2 NPM1 TAF7 PKM EIF4EBP1 BNIP3 DNAJB1 ANKRD37 RPL35 TIMP1
Column: EMBJ-41-e111118-s006.xlsx-DGEA_Fig_1_res_0_3-Unnamed_11
Caption: “response to stress” (GO:0006950), and apoptosis‐related terms were among the strongest enriched terms (Dataset **EV1**)  Dataset EV1  Click here for additional data file

Genes (1038): PTPRA NRN1 SATB2 POU3F1 EMC7 SRP54 CKS1B IER5 PHPT1 UQCRQ JUND POP7 RPS16 NASP CNIH2 RSPO3 DAD1 HMGB1 DNTTIP2 SEC61A1 NXT1 RPP25 INTS6 SESN2 RAP2A DCLK1 NFIB MPC1 THSD7A MRFAP1 BTG1 SHMT2 MEIS2 KAZN PSRC1 C14orf119 PTPRZ1 YIF1A PLPPR2 PALMD HNRNPA2B1 LDHA PTPRO FSD1 MAPT DPYSL5 SFPQ MFSD2A SLC17A7 DACT1 TPI1 SQSTM1 ID4 CFL1 SEMA3A MED29 SHTN1 FAM107B CD24 HM13 ARHGAP21 MATCAP1 FAM181B SMC1A CEBPG NPY ZNF428 H2AC20 CIB1 ABRACL PIM3 NR2F1 BACH2 GOLGA3 SESTD1 HSPA5 ZNRF1 TAGLN3 IER5L KIF21A CDK5R1 IER2 CHD3 VSNL1 TAF7 NICOL1 PPP2R2B APC CTNND2 RPS19 YWHAE CADM2 NBEA TPM4 S100A6 YIPF5 PAFAH1B3 DNAJB4 NNAT ALDOC ATAT1 TP53 SOBP PLOD2 DGUOK TAF13 SAR1B PIGL PHLDA3 TRMT9B RAB5IF SERF2 FEZF2 DCX ADGRL3 LRIF1 DPY19L1 C19orf25 ATF3 GOLGA2 ATF5 NDUFA11 FAT3 GAREM1 DKK3 TUBA1A GOLGA5 DAB1 MPLKIP EVL MRPL49 CEP170 HES1 EIF4A3 GPR22 SRPRA CNR1 PSD3 ENC1 CLCN4 C1orf52 CENPV LARP6 BAX SLC7A5 TOMM5 TMEM132A POLR1H MINDY2 NAV3 LMNB1 CBX4 ACTG1 STMN1 THRA COPA GORASP2 SCG2 XPC PLK3 KIF3C FAM162A IQGAP2 SLC1A2 RBMX HDGFL3 CDK1 KHDC4 TIGAR SURF6 JTB MT-ATP6 SPIRE1 PRKACB TSPAN3 MT2A GNAO1 TMEM263 BRIX1 BLOC1S2 CFAP20 MLEC CCDC174 TMOD2 TUSC3 NDUFB3 SLC30A5 ACTB RNF6 PBX1 SWI5 GTF2B ROGDI EZH2 ANKRD37 DDB2 PSMC4 NUFIP2 UQCC4 PGLS RUNX1T1 DEK COX14 MTHFD2 PURA SRGAP3 FXYD6 CNTNAP2 GDI1 IGSF3 SOX4 BCL11A IMPDH2 LSM1 TCEAL9 FAU PRPF4 TCEAL7 SRPK1 CHPF R3HDM1 PTN DDX18 EIF1 EEF1A2 YBX1 XPR1 CDC42 PAK3 C19orf53 AEN LPL ARPP21 PCSK1N SBDS TRIM52 FTL AKAP17A PODXL2 ENO1 MRPS24 JUNB CALM1 RTN4 TMSB15A FNIP1 PRPF38A MLLT3 NSMCE3 LSAMP MIF LIMCH1 TUSC2 APP NCAM1 GRIA2 NOLC1 CENPH DDAH2 RPL41 RAI14 RPS17 SLC25A6 H4C3 TYMS KDM3A HSPE1 SOX11 NECAB1 PFKP SDHAF1 UBE2T PIK3R1 PSIP1 POFUT4 SLU7 CSKMT TMEM208 KRT10 TBR1 GRIN2B CHORDC1 TRMT112 FKBP1B STAU2 TTR PLPP5 RPS27 SEZ6 FEZ1 CAMLG NME4 SLC16A3 ARF1 UFM1 TRA2B CREBRF PLK2 NFKBIA ZNF263 XPOT DPYSL3 CELF4 TMED9 ATG101 DYNLT2 H2AC25 BEX5 TRMT10C LMO2 KDELR2 AUTS2 TSPAN7 TENM3 GABBR2 LUC7L3 PARP1 IARS1 CELF5 POLR3D CLMP MRPS33 VEGFA SSBP2 PPP1R14B MRPL51 ZBTB18 TUBB2B ZNRD2 PSMD12 BLOC1S1 NDUFA13 CEBPZ HDAC2 ZNF274 RBBP6 GABBR1 GNAL CAMK2B VSTM2L GOLGB1 UTP3 MAGEF1 TIMM17A MT-CO1 CDC37L1 AIMP1 TMEM35A GABRB3 UBA1 NOL4 RNF181 SERP1 ARPC5L KIF1B CAMK4 SLC3A2 SLA CPE KLC1 DNMT1 NEUROD6 INSIG2 OSER1 KDM6B ATP1A3 TNFRSF10B C1QTNF4 H3C4 IER3IP1 SEPTIN11 SIKE1 PCDH9 ENAH RBFOX2 HMGB3 LMO7 GPM6A CEBPB INPP5F TIMM29 NOP10 PSMG3 GRIA3 RRBP1 HRK SF3B5 ZBED8L AFF3 CNTN1 ZNHIT2 H1-5 TBCC CCNG1 PLXNA4 ARL1 CDC50A PPFIA2 CNN3 MPHOSPH10 HOPX DCTN2 TPX2 H2BC5 NPRL2 PPP1R15B ATP6V0E1 CCNL1 NRXN2 COX17 SSR4 RPS19BP1 SMIM26 THY1 PDE1A TOMM6 POLR2L RSRP1 BRD2 MYT1L GNAQ SON AFDN MRPL33 CHCHD7 TMEM158 ZNF622 EIF2S2 NSG1 LAGE3 C6orf62 PAK5 EID2 RPUSD2 IFT20 DNER DST EAPP PGK1 ATP9A TMEM14C RP9 ZNF462 DRAXIN SPTBN1 NUDT3 ANKRD11 CDKN2AIP SNU13 MARCKS CWC25 ACTL6B TANC2 HSPB1 GAP43 BASP1 BBC3 HAX1 SEC31A YWHAQ EID1 MCUR1 GADD45G WDR83OS UQCC3 H1-4 POLR2A BBX WDR74 TOX4 TMEM108 NFASC DUT APLP1 HEXIM1 GPI FAM177A1 RPS25 DLG2 GOLT1B FBXO22 MMADHC NUSAP1 EFNB2 COPB1 CAMK2N1 EIF2B2 PSMA5 ATP8A2 CAMKK2 YME1L1 FBXW7 AHSA1 DNTTIP1 NCKAP5 XBP1 MRPS12 RBM8A SYF2 MRPL55 CXADR NUCKS1 CRMP1 BZW2 TPT1 FBLN1 EPM2AIP1 AKAP12 PHGDH SUCO ZFPL1 CUTA CLASP2 NPM1 VPS28 DPH3 MORF4L2 MARCHF6 LY6H SSBP3 VRK1 GOLGA4 IRS2 ARF3 HMGN3 SELENOS CHD2 SNAP25 DNAJC3 TIMP1 PPP4R3A SYNE2 CARHSP1 SAP18 PELO TMSB10 GABRB2 SH3BGRL TTLL7 MT-ND3 RAB21 TMSB4X GNAI1 NOL7 PEX39 SMIM10L1 CDKN3 STMN2 FGFR1OP2 NTM CENPF FGF13 HNRNPA1 SRP19 SPTAN1 PLCG2 ZNF791 DNM1 IGFBP2 REEP1 TSR1 EMC6 H1-0 ALKBH2 PRELID1 ADGRV1 ZNF322 CCDC59 VGF SRSF11 SORBS2 FRMD4B NKAP GFPT1 RPL36AL C1orf35 TNIK PYURF YWHAZ FABP5 RNMT IDH2 PITHD1 CYCS THUMPD1 SH3BP5 FAM174C HES5 SCD5 JRKL STMN4 SERPINI1 GPANK1 HSPA9 HILPDA PCLAF PDK1 ARMH4 MACROH2A1 CSRNP3 ANAPC13 BUD23 DAAM1 ZFAND2A GPC2 H3-3B IMP4 SRA1 FDXR PPIA PCF11 BCL11B DNAJC2 BCAS2 RSL24D1 DDX54 SSU72 EEF1A1 CALU NCAN MT-ND1 MAP1B PRKDC ANKS1B NFIA NTMT1 UCHL1 TCP1 P4HA1 DOK6 C9orf78 SCN3B EEF1AKMT4 MCFD2 DNAJB9 RALYL SVIP BMERB1 SEC22B ALKBH5 DBN1 TMA7 BNIP3L MYH10 ACBD3 DYNLT2B MIA3 LAMTOR5 RPA3 LTAP1 CCDC47 LMO3 DEAF1 ACTR1A AKT3 MFAP1 EML1 FNBP1L SYT1 NDUFAF8 TRAPPC2B ZEB2 PTOV1 SRSF8 RND3 NREP CADM1 HNRNPD SRPK2 NRCAM H2AZ1 TOPORS TUBA4A SEC13 MAP6 IGFBPL1 LRRC3B FABP7 LAPTM4A RNF7 GOSR1 DYNLT1 GADD45A P4HB RBM39 MT-CYB PTPRD LDB2 TMEM11 YWHAB CDKN1A NDFIP1 ISCU EGLN3 MARCKSL1 RPS13 TMED2 BBLN BAG5 KIDINS220 RPS18 AP2M1 ODC1 IRF2BP2 THAP11 YIPF2 NIFK SLC2A1 RNF113A SELENOK CELF2 HERPUD1 TOB1 CTXN1 OSBP JAKMIP2 MANF CBR1 UBL5 CSRP2 COPS9 MALSU1 HP1BP3 NANS BNIP3 MLLT11 SURF2 RORA TUSC1 SELENOM ATP5F1A ACOT7 NSMF NPDC1 YARS1 DNAJC25 DPYSL2 AURKAIP1 ATXN10 ORMDL1 CELF3 SMARCC2 SEC61B RSL1D1 YY1 LIN7A STC2 PPM1D PKIA LINGO1 NTRK3 CYRIA CAP2 HLA-B ANK2 SYAP1 CALM3 PPP1R15A MAP2 DDX21 GNL3 NDUFS2 FTH1 ZDBF2 ELOA GTF2I EIF5 PEX13 GPS2 ANK3 TBCB TMEM223 DIS3 BLOC1S4 NCK1 NARS1 EPB41L3 TSPAN5 YRDC POMP YIPF4 LSM3 CCDC88A PURB ZBTB43 DDX24 ATP5MC1 CKAP5 TRIAP1 PHF1 MDM2 SAC3D1 ARF4 SLC38A2 NIN MT-CO3 RRAGC RDH14 JMJD6 ARGLU1 PSAT1 DPF1 EPRS1 UBE2M UBE2B BUD31 TSSC4 CDH7 SPCS1 RPL36 ANKRD36C PPM1L TRMT6 B3GAT1 MEF2C ZMAT3 DCAF13 MT-CO2 UBE2E3 PGM3 KHDRBS3 TUBA1B NR2F2 CEP85L TRIB3 BHLHE22 CD63 RRM2B CDK13 SRGAP1 CCDC85B PEG10 NEGR1 SCO2 NRBF2 SMARCA4 VCAN SLC2A3 SURF4 ZNF749 LTN1 SCG5 SLF1 PRC1 ARL4D GADD45B CACNA1E HMGN2 CCPG1 LONP1 OPCML SCAND1 GNAS MRPL40 CAMKV CTTNBP2 PGAM1 RCN1 GSTA4 KHDRBS1 ARL4C PRMT1 TTYH1 TCEA1 SRSF5 H3-3A GSPT2 TUBB2A SERTAD1 GNG2 BTG3 SLC39A7 CACNG8 IER3 NELL2 POLE3 NDUFB6 PGM2L1 CLEC11A NKAIN3 SMC4 PRDX4 SEPTIN3 RPS27L SH3GL2 NSG2 A1BG TCEAL8 ERVK3-1 SESN3 ATRX APBA2 XRCC5 YPEL1 PCP4 KIF5C CAPZB LRRC59 CIAO2B DDIT3 NCBP2AS2 GUCY1A1 TCEAL5 GRIA1 SLC8A1 RTF1 SNCA KRTCAP2 TMEM59L ATP6V0B TUBB MED10 DNAJB11 PDRG1 CNBD2 CAMTA1 MYDGF MAP1LC3B SLC31A1 NUBP2 EPHA5 TSPYL2 FGF12 WDR45B HLA-C ADD2 ZNF331 SF3B6 NEU1 CBX5 DBI ADPRS SEC11C MISP3 ATF4 NOP56 GNPTAB EBNA1BP2 DDIT4 MAGEH1 SCNM1 EIF3M TOP2A SRPRB PPP1R2 MRPL36 RER1 SEC61G MRPL17 CTNNA2 JPT1 MRPL18 KIFAP3 ZC2HC1A TMED3 SCD CSNK1E MT-ND4 CKB GOSR2 TUBB3 BLCAP ERP29 HK2 PTMS RTN1 EIF1B RLF SEPHS2 FZD3 H1-3 PRDX2 TMF1 NEFM POLR2C TRAPPC4 AK4 TOP2B ACAT2 PLXNA2 XKR4 ZCCHC7 NUDT1 HSPH1 NEO1 SELENOW TMCO1 PPP3CA POLR2K HSP90B1 FARP1 IMP3 NAMPT CREB3 RNH1 ZNF12 GLRX5 COXFA4L2 AP1S2 SOX5 MACF1 CLN5 NRXN1 CRIPT SLC35E1 CWC15 PRKAR2B EIF4EBP1 TMEM205 RPP38 ZNF830 ZMYND8 ITSN1 CADM3 COPB2 KISS1R CDH2 SPTY2D1 GNB1 KIF21B PDK3 ARPC5 NAV1 SMARCA1 HMGCS1 FMNL2 LRRC7 PLPPR3 EID2B SSR3 DYNC1I2 DEDD2 RGS16 VKORC1 HSPA4L MAFG PNN C19orf81
Column: EMBJ-41-e111118-s008.xlsx-DGEA_stress_Samarasignhe-gene
Caption: cluster as stressed and an average of 1% of cells from other clusters (Dataset **EV3**)  Dataset EV3  Click here for additional data file

Paper: PMC9433936 (part 1 of 2)
